Paper: PMC11910711
Gene lists read by software from the paper's tables and supplementary files (Rummagene). Names were converted to human gene symbols, whatever the organism studied; row order is not kept.

Column: main.nxml-Table_2-Genes
Genes (13): RPLP1 SOX8 CD38 TJP1 NQO1 SOX9 SOD1 BMP2 EGR1 CAT NR2F2 HMOX1 PROCR
